Paper: PMC3470785 (part 18 of 18)
Gene lists read by software from the paper's tables and supplementary files (Rummagene). Names were converted to human gene symbols, whatever the organism studied; row order is not kept.

Column: NIHMS377161-supplement-3.pdf-669-NCSTN
Genes (39): ACADS, AIG1, ANKMY1, C9orf43, CLMN, COG3, CUL7, DCAF7, EFCAB3, ETFDH, EYA3, FGF7, GAS2L3, HLCS, INTS15, KCNRG, KCTD5, KIFC3, MMP11, NPY2R, NUP188, PRL, PTGER1, RBBP6, RPP21, SCP2, SMAD9, SPAG1, SPATA7, STARD5, SULT4A1, TCL1B, UVRAG, VDR, VMA12, YBX1, ZCCHC7, ZIM2, ZNF235

Column: NIHMS377161-supplement-3.pdf-670-ERV3
Genes (40): AMOT, ARHGDIG, BZW1, C4orf17, CDC42EP1, CHRNB4, COL4A1, DHX35, DYNLRB2, EVA1C, GMIP, KCNG3, KLB, KLHL12, LDB1, LSM2, LY6G6C, MYO1F, OPTN, PLEKHA6, PPP2CA, PRCP, RAMP1, RNF138, RPH3AL, SCN4B, SETD3, SLC25A4, SPTLC2, STK40, SYNPO2L, TAF10, TBCD, TDRD1, THEMIS2, TMEM102, TREX1, USH2A, USP49, ZNHIT1

Column: NIHMS377161-supplement-3.pdf-671-KLK5
Genes (36): AJUBA, AZI2, BCL2L11, C19orf18, CCDC54, CERCAM, CIAPIN1, CSGALNACT2, CTTNBP2, EPHB6, EVX1, FBXL12, FYB1, GABRG3, GNMT, HDDC3, HEMGN, INPP5F, MBD6, NMRK2, OR1G1, PDXP, PLCL1, PNLIPRP1, RASL11A, SERPINH1, SLC16A5, SLC2A10, SLITRK2, SSTR1, STEAP2, TBC1D13, TNFSF8, UNC119, VAC14, ZNF688

Column: NIHMS377161-supplement-3.pdf-672-GPR83
Genes (26): A2ML1, ALDH1A3, AP1S1, C11orf24, COX8C, CST9L, CTDSPL2, CYB5A, DAB2IP, EPDR1, GNAS, MAP2K7, MCM3, MYCL, P3H1, PIGB, QPRT, RHOBTB1, RPN1, SNRPN, SNTA1, SNX33, SOCS3, TM9SF4, ZFP2, ZNF8
